Paper: PMC12661044 (part 12 of 12)
Gene lists read by software from the paper's tables and supplementary files (Rummagene). Names were converted to human gene symbols, whatever the organism studied; row order is not kept.

Column: 41598_2025_23435_MOESM9_ESM.xlsx-GDSC_PDX_TCGA_DNA_REPi_EMC_5-F1-Gene_Symbol; 41598_2025_23435_MOESM9_ESM.xlsx-GDSC_PDX_TCGA_DNA_REPi_EMC_5-F3-Gene_Symbol
Genes (631): JAKMIP2 FJX1 TPBG LGMN MGLL BMP4 NRN1 FMNL2 IGFBP6 LGALS3BP TNFAIP8 PIK3CG TPST1 F3 FAM117A PLPP2 SYTL2 WWC1 LSR CXCR4 STARD10 LOXL1 CTSB RAB11FIP5 NMU EXT1 HOOK1 IFI27 SH3D19 LARP6 YES1 AEBP1 CD3D WIPI1 PRKCB NECTIN2 TMC4 LAT2 PXDC1 ABCC3 ACTN1 EGR1 PYGL PDP1 BLM RAI14 EMP2 BACE2 SGCE JUP TACSTD2 ST14 BCL9L DDR1 ITGA4 TGIF1 RIN2 UPP1 E2F2 SERPINB6 GNG12 EPHA2 MGST2 TNC ELF1 AKR1C2 CELF2 JUN MYO1G GTF2IRD1 CTSV FOXQ1 POPDC3 ITGB5 GALNT3 PLK2 HS3ST4 PTPN7 PAWR NR2F2 IFI16 TWF1 ITGB1 ASPH NIBAN2 CD70 GIPC1 MOB3A RAB25 C1S AGR2 METRN MGST1 MECOM SDC1 SERPINB1 AKNA AP1M2 ENC1 ADA TMEM131L HTATIP2 RAG1 WWC2 TOM1L1 SPR CRIM1 PTPRK SNX9 ARID3A KRT81 RNASEH2B ID2 VAV1 C16orf54 CHI3L2 SULF2 C1R XYLT1 DOCK2 NPDC1 LGALS3 ARMH1 LMO2 SYK IGFLR1 WDFY4 BAG3 CTSL ADGRL2 MAP1B GCSAM BCAR3 BIN2 PTGR1 ACAP1 PIMREG GPRC5C POU3F2 PTPRC CCDC28B FRMD6 ITGB2 COL4A1 MYOF PARVA TBC1D10C PRKD1 HLA-DMA ANXA1 SERINC2 AFAP1 HEBP1 CTHRC1 ICA1 ME1 CCN2 NELL2 RHOD PHLDB2 WWTR1 TCIM ID4 PTPRF CORO7 TMEM51 PDGFC CKB ATP8B1 SERPINE1 FERMT3 CD59 ENAH MLPH FERMT2 TM6SF1 FLNC PLAU EFNA1 SLAIN1 STAP2 CD276 RAB17 FTH1 LAMC2 SDC4 NECTIN3 CDH2 PTPN22 LAMB2 ADM GNG7 LRP11 ANKRD1 KRT18 EMB SH2D3C MET GPRC5A PALLD CDH3 ADGRA3 MAP4K1 LPXN CTSZ DCBLD2 MEF2C MOCOS PAM TRAF3IP3 GDF15 TNFRSF21 BLVRB HSPA2 ALDH1A1 ARHGDIB ZNF462 BATF SPINT2 PLPP3 CCDC80 SPATS2L DSG2 CAP2 HSPA1A ATF5 TUBB2A SLFN11 CORO1A CAV2 YAP1 S100A13 MDK RUNX3 TPM1 TACC2 S100A14 ERRFI1 ZNF22 LEF1 LMNA HLA-DQB1 MYO6 PPIC SACK1H IRAG2 RUBCNL SOX9 POU2AF1 FLI1 P4HA2 CD55 EPCAM PLBD1 PTK2 CSK RASAL3 NUP210 SOWAHC DAB2 RBM38 LOX PTPN6 SHTN1 TNNT1 WLS TNFRSF12A PSMB9 TM4SF1 CD9 CLEC2D GSTA4 FGFBP1 SH3PXD2B KRT80 TIFA SAMSN1 GYPC COL1A2 PPP1R26 TJP1 CNKSR3 LY75 PHLDA1 LYL1 CBFA2T3 C3 S100A4 AVPI1 ESRP2 ANXA4 TMBIM1 SDC2 GPX8 STEAP1 S100A2 SIX4 NFIB DSP SEMA3C CTDSPL CTTN POGLUT3 STAT5A BLVRA CXCL1 PPARG GPX2 SPARC FAT1 CENPV TANC1 EPS8 CALD1 NLRC3 PLCG2 LCP1 RASSF2 LTBR ATP1B1 SNAI2 NAV2 ITGA2 GRAMD2B BAMBI PNMA8A PRKAG2 CHST11 NRROS SLC43A3 GLCCI1 GALNT11 HVCN1 SCG2 CTSS INHBB HOXD13 AXL SVIL RGS20 AHR EVI2B LAPTM4B SNX7 RHPN2 BCL11B CDH1 PMP22 ITGA6 TSPAN13 CYFIP2 RAB31 CD53 THAP10 PDLIM1 COL4A2 NRIP1 TLE1 CNTRL CCN1 TUBB2B S100A16 PRXL2A RFTN1 RABGAP1L FOSL1 IQGAP2 LAMB1 OSBPL1A TSC22D1 FOXC1 CLIP4 UACA CAMSAP2 VEGFC AKR1C1 TNFAIP3 RAB34 AIM2 MYO1C FAM241B LAMA3 SLC17A9 MYLK PLOD2 ST6GALNAC2 MARCKS CTBP2 KRT7 RAB32 CLDN7 PTPRM ALDH1A3 ADAMTS1 CFL2 GSN TLCD1 AREG RND3 MBOAT2 MATN2 HSPA1B CDCP1 CD74 PXDN ITGAL SCARB2 CXCL2 DKK1 SRXN1 SEMA3A MITF TSPAN8 ARHGEF10 ID1 CEP15 CDKN2A DUSP2 PTN TNFRSF11B EAF2 KRT19 IFI6 BEND5 ICAM2 TEAD4 RILPL2 FARP1 VAMP8 KLF4 RBM11 FHL2 NTN4 RBM47 ARHGAP29 RASEF IGF2BP2 NQO1 TMEM98 HLA-DPA1 CCND1 PLEK2 FOS PLAT C19orf33 SLC43A1 CCND2 ANXA2 CCL3 CARD8 AHNAK2 TRIP6 LAMC1 IGFBP2 FBXO32 CD44 ATP9A GAS6 FUCA2 SGK1 AMIGO2 AHNAK CD151 KRTCAP3 SERPINE2 MICALL2 EDN1 SHROOM3 PTGFRN S100A6 PPP3CC MTCL1 ARHGAP45 MEST ALDH5A1 BAHCC1 TRIM22 IER3 SERTAD4 FKBP10 ARHGAP30 FAM114A1 PAG1 CYBA ST6GAL1 THBS1 LAPTM5 DUSP4 ITPRIPL2 FNBP1 ANXA6 IFTAP LIMCH1 CTNNA1 CPE TRIM2 VIM GOLM1 MEX3A ST8SIA4 FN1 MND1 CRIP2 DLC1 FBXO43 BST2 UGCG WIPF1 EPSTI1 PVRIG KRT15 EMP1 TESC TCF4 TSPAN33 SLA SRGN TGFB1I1 ANXA5 TUSC3 PPM1H CDS1 AJUBA COL8A1 APP PXK PROSER2 ARHGEF5 CKAP4 HES1 DUSP23 DEF6 PDE7A UGT3A2 HCLS1 TGFBI NCF2 CD48 KLF5 FSTL1 PLEKHO1 GNAI1 DHX32 B3GALNT1 RRAS RCSD1 TBC1D2 SATB1 SSBP2 ADAM9 APBB1IP PAPSS2 RAB13 TIMP2 IFIT1 PMEPA1 SFN COL18A1 VASN MGMT HACD1 GATA6 ASPHD1 SH2D4A HYI PLCL2 GMFG RGS16 BAIAP2L1 SQOR AASS CDC42BPB DHRS3 P2RX5 TUBB6 ELF3 GNA11 TNF HLA-DPB1 KRT8 SERPINH1 MFAP4 NT5E PCBD1 GAS1 LUM CAPN2 DOCK10 NUPR1 PLEKHA1 MAP7 IFI30 GIMAP2 CLDN4 SLC16A4 GULP1 PIK3AP1 GPC2 FES ANXA3 NCKAP1 COL3A1 TSPAN4 P3H4 HTRA1 TAF4B GAS2L3 MYB TFPI TMEM45A FZD6 IRF8 LIMA1 CLDN1 PCDH9 CNN3 BATF3 EFEMP1 ACSL5 FNDC3B MLF1 BDNF ASAP2 MYO1B SUSD3 RHOBTB3 AKAP12 ITPR1 PRSS23 N4BP2L1 ADORA2B

Column: 41598_2025_23435_MOESM9_ESM.xlsx-GDSC_PDX_TCGA_DNA_REPi_EMC_Gem-Gene_Symbol; 41598_2025_23435_MOESM9_ESM.xlsx-GDSC_PDX_TCGA_DNA_REPi_EMC_Gem1-Gene_Symbol; 41598_2025_23435_MOESM9_ESM.xlsx-GDSC_PDX_TCGA_DNA_REPi_EMC_Gem2-Gene_Symbol; 41598_2025_23435_MOESM9_ESM.xlsx-GDSC_PDX_TCGA_DNA_REPi_EMC_Gem3-Gene_Symbol
Genes (654): UGCG XYLT1 SOX9 PTPN6 PRSS23 PTPN7 IER3 CELF2 STARD10 TUSC3 ALDH1A1 S100A14 GAS6 BMP4 CTHRC1 IGFBP2 BCL9L SNX7 ASPH PLPP2 TAF4B BIN2 LCP1 LPXN TSPAN13 CD44 EPCAM GAS1 CKB MGST1 GATA6 PPP3CC MYO1C ENC1 DENND2D INHBB ITGA4 IFI16 ID1 CNKSR3 HTRA1 PIMREG SLC16A4 GULP1 AIM2 CENPV KLF4 PLAU GLCCI1 CAMK2N1 MYB DEF6 SERINC2 IGFLR1 BCAR3 P3H4 IRF8 CRIP2 GRAMD2B HEBP1 ITGB1 AEBP1 PTK2 AHNAK LGALS3BP FOXQ1 SH3D19 TGFBI CTNNA1 PRXL2A TNFAIP3 LAMA3 TRAF3IP3 LTBR TNFAIP8 BATF ESRP2 SERPINE1 MET WIPF1 AKR1C1 CXCR4 HSPA2 RAB25 TNC SNX9 F3 PLCG2 EMP2 S100A16 UGT3A2 SATB1 RFTN1 QPCT BAIAP2L1 RNASEH2B RHPN2 CCL3 LAMB1 HYI ACSL5 EAF2 NECTIN3 DUSP4 TNFSF13B PYGL PVRIG ERRFI1 AREG RBM38 FAM114A1 NLRC3 ELF1 PLEKHA1 WWC2 SOWAHC ARHGAP30 KRT19 TEAD4 WLS LAPTM5 TMEM45A TOM1L1 PLBD1 PDP1 PLK2 ITPR1 DAB2 PXK FAM117A OAT EMP1 CCDC28B CASP1 FBXO43 HLA-DPB1 CYFIP2 POGLUT3 SHTN1 CCDC80 NUP210 SH2D4A HSPA1B COL3A1 STAT5A TANC1 MLPH SYK ACTN1 KRT18 LEF1 LAPTM4B CAMSAP2 CD74 CCND2 CAV2 COL4A2 TLE1 CTTN YES1 PAPSS2 TSPAN4 E2F2 SPATS2L LARP6 GIPC1 KRT8 TMEM98 EPSTI1 MGMT PDLIM1 LOXL1 C16orf54 SCARB2 PPIC PTGFRN SDC1 AKR1C2 CFL2 TPBG HTATIP2 CHI3L2 MEST SEMA3A GMFG SRGN GNA11 VASN YAP1 UPP1 GCSAM RILPL2 PPM1H LUM CNTRL RND3 NRIP1 VAMP8 EGR1 RAB31 ADORA2B MBOAT2 IFIT1 SLAIN1 BLVRA N4BP2L1 AKNA MYOF CORO7 AGR2 ACAP1 CD55 S100A6 B3GALNT1 S100A2 ARHGAP29 MAP1B CRIM1 LMO2 LRP11 FERMT2 SERPINB6 EMB MEX3A KRT7 CBFA2T3 MATN2 IRAG2 CD276 ITGB2 TACSTD2 WDFY4 HACD1 SERPINE2 TM4SF1 CCND1 PLEK2 ST8SIA4 RCSD1 PNMA8A MOCOS TPM1 TUBB6 CEBPD KRT80 TMC4 ITGA2 CTSS THAP10 SFN LMNA FAT1 LGALS3 DCBLD2 CTSB CARD8 ANXA4 C19orf33 AKAP12 ADAM9 CAP2 CLDN4 WWTR1 RBM11 GALNT3 NR2F2 GPC2 PREX1 FRMD6 TGFB1I1 MTCL1 PLPP3 DSP CD3D FLNC GNAI1 SRXN1 MANBAL ATP8B1 PIK3CG C1S CTDSPL MYLK NT5E SAMSN1 MYO6 POPDC3 PALLD ZNF22 RRAS TNFRSF12A ANXA1 CXCL2 CNN3 KRT15 PPARG TPST1 MGLL RUNX3 PRKD1 MEF2C RAG1 PRKCB NPDC1 S100A13 CXCL1 ABCC3 PCDH9 DLC1 IFTAP FOXC1 FMNL2 ME1 DDR1 PTPN22 ANXA5 ADGRA3 ID4 SNAI2 GNG7 PXDN COL4A1 PLOD2 ALDH5A1 PTN STAP2 CDKN2A RUBCNL SPR FHL2 SYTL2 CD70 FGFBP1 ANXA6 ARMH1 IGF2BP2 IFI6 CKAP4 ANKRD1 STEAP1 TWF1 FARP1 CHST11 CTBP2 FSTL1 PMP22 FNBP1 AVPI1 SERTAD4 TNFRSF11B SGK1 RASSF2 BATF3 PMEPA1 LOX TACC2 HVCN1 NMU FBXO32 CLDN7 FOSL1 LIMA1 SH2D3C BEND5 GIMAP2 BST2 CLDN1 LRRC8C PCBD1 NFIB PTPRM ATF5 SGCE MDK CLEC2D RASAL3 TUBB2B SERPINH1 OSBPL1A ITGAL ADAMTS1 ELF3 TMEM131L TLCD1 DUSP23 TMBIM1 HLA-DPA1 ID2 TM6SF1 HOOK1 HSPB8 LYL1 SDC2 GPX8 FNDC3B NIBAN2 WWC1 SPINT2 FZD6 JAKMIP2 BCL11B MFAP4 ATP9A NRN1 ADA PDE7A LGMN MAP7 KLF5 RAB32 SIX4 GNG12 METRN JUN FN1 PLAT CD53 RABGAP1L LAMC1 COL8A1 SLA CD9 ANXA3 ENAH NCF2 TGIF1 CYBA COL1A2 PARVA BACE2 FTH1 CDS1 MYO1G RGS16 DSG2 EFNA1 ARID3A CDCP1 TSPAN33 PHLDA1 AXL SVIL ICA1 S100A4 SLC17A9 PROSER2 MND1 TCIM CD59 NUPR1 MYO1F ITGA6 THBS1 EVI2B GAS2L3 FUCA2 CTSZ BAG3 VIM P4HA2 SPARC CDC42BPB TIFA SLFN11 TNF LYN IQGAP2 GDF15 SLC43A3 FES ADM EPS8 PIK3AP1 HSPA1A NRROS HCLS1 GPRC5A ARHGEF5 CTSV ZNF462 RAB11FIP5 LAT2 SHROOM3 SERPINB1 GSTA4 HLA-DMA SUSD3 TBC1D10C ITPRIPL2 RAB34 PRKAG2 FAM241B AASS ST14 SULF2 RAB13 ADGRL2 CDH2 DHRS3 APP KLK1 MGST2 PSMB9 POU3F2 PHLDB2 SEMA3C HES1 AJUBA ATP1B1 EXT1 GTF2IRD1 CCN2 TUBB2A MECOM NCKAP1 AFAP1 CDH3 ASAP2 CD48 RGS20 ST6GALNAC2 SCG2 VAV1 DOCK2 MYO1B SELENOW NAV2 RBM47 PAG1 GPRC5C CCN1 VEGFC HS3ST4 TSC22D1 NELL2 NLRC5 ARHGAP45 CORO1A ASPHD1 TMEM51 HOXD13 ITGB5 IFI30 JUP GSN C3 DKK1 LAMC2 CST3 SH3PXD2B LY75 ARHGEF10 PTPRK TJP1 SQOR CLIP4 CDH1 PINK1 FJX1 LIMCH1 PAWR TRIP6 DUSP2 FLI1 PPP1R26 RHOBTB3 PAM P2RX5 APBB1IP RAI14 BLM TCF4 HLA-DQB1 EFEMP1 DHX32 TNFRSF21 CSK MARCKS WIPI1 PDGFC DOCK10 SDC4 RIN2 TBC1D2 KRT81 AHNAK2 TRIM2 ALDH1A3 BDNF GYPC PTPRC ICAM2 PTGR1 COL18A1 UACA S100A10 TSPAN8 SLC43A1 FERMT3 CEP15 NQO1 NECTIN2 PLCL2 MOB3A LSR IFI27 TFPI FKBP10 GALNT11 ST6GAL1 KRTCAP3 CD151 ARHGDIB CALD1 CPE BLVRB TRIM22 GPX2 C1R SSBP2 AP1M2 PLEKHO1 SPRY2 MAP4K1 RAB17 PXDC1 FOS LAMB2 BAHCC1 POU2AF1 IGFBP6 NTN4 TNNT1 EPHA2 CAPN2 TESC CLIC3 MYBL1 RASEF MICALL2 ANXA2 AMIGO2 CTSL MLF1 BAMBI MITF EDN1 TIMP2 AHR PTPRF GOLM1 SACK1H MIMS2 RHOD

Column: 41598_2025_23435_MOESM9_ESM.xlsx-GDSC_PDX_TCGA_EGFR_EMC_Cet_S1-Gene_Symbol; 41598_2025_23435_MOESM9_ESM.xlsx-GDSC_PDX_TCGA_EGFR_EMC_Cet_S3-Gene_Symbol
Genes (709): PYGL RCSD1 FAT1 CTSV ITGB5 LACTB2 CKAP4 FZD6 RAB17 PTPRC MECOM PLOD1 FCRLA EAF2 ZCCHC7 MAP4K1 FZD7 NTN4 TMEM131L HOOK1 PRKCB DAB2 ST14 PLEKHA1 NPDC1 CAPG CPE MYO6 LOXL1 TINAGL1 S100A2 TRIP6 CYFIP2 CFAP251 LYPD3 KLF4 NECTIN3 GPRC5A MPZL2 GALNT3 TRIB2 ARHGAP30 PAG1 AXL ZNF750 GLCCI1 P2RY2 DEF6 ANO1 SOCS6 FLNC MSANTD3 SNX24 SOX9 CDC42BPB TBC1D2 RAB38 RAB13 SCARB2 AHNAK TGFBI YES1 SERTAD4 PTK2 IRAG2 KRT5 RASAL3 VSNL1 CTDSPL FUCA2 SYTL1 TRAF3IP3 GALNT18 LAMA3 F3 NIBAN2 TSPAN13 GIPC1 SLA BMP4 EMB TPM1 RGS20 ABLIM1 HMGB1 RUNX3 PLPP3 PTPN6 SNX9 SULF2 ESRP2 CD48 GRHL1 FERMT2 ATP8B1 ENC1 USP43 LRRC1 MISP GPX2 KRT8 HSPA2 LPXN MATN2 CCN1 CHGA TNC GCSAM ADGRA3 TMBIM1 PRKAG2 CAP2 PLK2 RRAGD KLK8 BCAR3 RIMS3 EGR1 PCDH9 KRTCAP3 KLK5 GNA11 EPB41L4A SHROOM3 PKP1 TANC1 LAPTM5 CALD1 SH2D3A S100A7 MMP10 WIPF1 MAPK13 IRX2 CCN2 LGMN CD72 CCND1 ARHGAP45 GDF15 ITPRIPL2 C1orf198 GATA6 DLK2 OAT SH3PXD2B RNF182 OPTN PLCL2 SQOR LATS2 TLE1 ARRDC1 GPNMB ARHGEF10 SPRR1B TRIM47 E2F2 JUN EMP1 ST6GAL1 RAI14 SDC4 SNX7 PYCARD GNPDA1 KRT13 SIX4 CORO1A PNMA8A DHX32 JUP PRSS23 MGST1 KRT81 C1orf116 TP63 FAM114A1 PHLDA1 KRT15 CRYBG2 STAMBPL1 NRROS MMP7 SFN CXCR4 TOM1L1 TNFRSF21 MOCOS APP EXT1 FN1 RAB31 JAG2 TSPAN5 UACA FOXA1 HLA-DMB P3H4 KRT14 SLAIN1 AHR GTF2IRD1 LY6K SPINT2 TBC1D10C NRN1 CST3 MUC20 FCGRT AMIGO2 SGCE GPX8 GULP1 GPRC5C CEP15 HOXB2 ADA FERMT1 MICAL1 NMU SDC2 SCEL PVRIG CNKSR3 RNASE4 IFI16 FKBP10 ARHGDIB TSPAN8 KRT17 HTRA1 PDLIM1 FOXQ1 RBM38 SSH3 PMEPA1 COL8A1 RND3 SERPINB1 ANXA3 TMC4 SERPINH1 MGAT4B TFAP2C PATJ GNG12 NFKBIZ SACK1B STARD10 RNF130 RHPN2 CBFA2T3 TGIF1 FGD6 C1S SERPINB6 RASSF2 BAG3 PTPN22 DOCK2 PMP22 ASS1 CNN3 CLDN7 TMEM51 KRT6A TAF4B ACAP1 CHMP4C HPCAL1 TNFRSF11B INHBB FBXO32 SERPINB2 FAM117A EPPK1 PAWR RAB11FIP5 MYOF BAIAP2L1 PIK3AP1 FNDC3B PTGFRN DSC3 FGFR3 TIMP2 MITF ITGAL ASAP2 C3 RAB32 KRT7 NECTIN2 ADAM9 LCP1 MLPH GYPC ALDH1A3 KCTD1 SGK1 HES6 EHF SCG2 GBP3 TACSTD2 DENND2D ST6GALNAC2 EFNA1 TLCD1 ERP27 VIM PIMREG EPS8L2 PLIN2 BTG2 CLEC2D ZBTB38 PPP1R26 FOXF2 SERPINF1 AKAP12 LOX LAT2 TIFA ZNF107 GCNT3 TRIM2 NR2F2 FHL2 COCH RHBDL2 CTSA KRT80 ALDH3A2 CSK MAP7 LUM CD22 XDH COL6A3 GRB10 CTBP2 ABCC3 ENAH CTTN AVPI1 CD3D MICALL2 QSOX1 TMEM45A LITAF YAP1 DKK1 CRY1 TPBG GAS2L3 KRT6B COL4A2 LIMCH1 GRAMD2B LAMB1 CALB1 NHSL3 TWIST1 IGF2BP2 MBOAT2 DUSP2 PLSCR1 LLGL2 TJP1 N4BP2L1 PDGFC SYTL2 EPHA2 DNAJC12 OSBPL1A POGLUT3 P4HA2 ADORA2B ATP1B1 NAV2 CDCP1 KRT4 EVI2B FOS INSM1 DTX1 TUBB2A S100A16 RHOD CHI3L2 SLC44A3 TGFB1I1 NFIB ZNF462 NCKAP1 FYN RFTN1 LGALS3 LDAF1 KLC3 DUSP4 CDH1 GALNT11 STEAP1 PRSS8 ADM SEMA3A LAMB3 ITGB6 LSR PLCG2 RAB25 RHOBTB3 FAT2 SSBP2 RABGAP1L RAB20 TUBB6 RUBCNL PALLD CD109 CDH2 PROSER2 CXCL16 AHNAK2 CYP24A1 NQO1 S100A14 ZNF22 LEF1 FOXC1 MYO1G CRABP2 THAP10 DPYSL3 QPRT GOLM1 GRB7 LARP6 DCBLD2 DSP CDS1 COL18A1 ITGA4 ANK3 LAMC2 TJP2 CLDN4 ARHGEF5 IL1B ITGB1 RAG1 BLVRA PTPRK JAG1 MTCL1 ZEB1 COL1A2 EVA1A MET PLAT KRT18 SUSD3 TANC2 SDC1 KLF5 CXCL2 FOXE1 FXYD3 CD9 ALDH3A1 PI3 FAP HLA-DPB1 MIMS2 CCDC28B PTPRM SACK1H SAMSN1 FYB1 SNAI2 WNT10A CKB ASPH TAF5 MYO1B FBXO27 DSG2 PDE7A LDLRAD4 BNC1 EFEMP1 LIMA1 CNTRL ACTN1 CXCL1 STC2 SORL1 PLS1 TEAD4 WLS ANXA1 INPP1 SACS KHDRBS3 ITGB2 SPATS2L CDH3 PLEK2 TNFRSF12A AKNA FOSL1 TGFBR3 SVIL WWTR1 AKR1C1 CA2 DUSP6 THBS1 TEX19 MARVELD3 ALDH5A1 ITGA6 CTHRC1 ANXA6 HVCN1 IFTAP FRMD6 TESC RBM47 SPRY2 GBP6 PRXL2A NT5E ZNF165 DNAJA4 SOWAHC TUSC3 ATP9A DSG3 EPCAM SYK PXDC1 PAPSS2 PAM DMKN ELF1 UPP1 LRP11 RHOV CEMIP2 CD276 IRF8 ICAM2 PRSS16 FERMT3 PLBD1 MEF2C TRIM22 LGALS3BP MYLK SELL ERRFI1 SERINC2 PSTPIP2 NUPR1 GNAI1 SERPINE1 CHN1 ATF5 ACSL5 EPS8 SPINT1 PHLDB2 MAP1B PYGB HCLS1 TSPAN4 BATF CBR3 ZNF92 SH2D4A ARHGAP29 ZNF100 COL4A1 AK4 SLC67A1 LAMA5 PTPRF SLC43A1 RRAS RGS16 S100A10 MND1 TMEM40 AJUBA DHRS3 CADM1 PLAAT4 LAD1 VAV1 CRAT CASP4 CCDC80 ALDH1A1 PLAU RIN2 NIBAN3 DUSP1 ITGA2 PPP1R13L DCK ANXA4 MARCKS CTSS AKR1C2 RAB34 RASEF BACE2 ZFP82 FNBP1 LAMC1 CD59 TNNT1 CD44 BHLHE40 SEMA4A MXRA7 IFIT1 KRT19 FLI1 SHTN1 C19orf33 EGFR PIK3CG ID1 DSC2 DDR1 BAMBI FSTL1 CAPN2 LYPD6B TFPI CORO2A GSN APBB1IP POPDC3 LMNA LCK DOCK10 DUSP5 MYB ASPHD1 CD53 PRKD1 DDX60 KDF1 IRF6 COL7A1 GEM CD27 LY75 SH2D3C C1R WWC1 CD74 AFAP1 TCF4 PPARG DLC1 COL17A1 TUBA4A RFXAP LTBR GAS6 CELF2 VEGFC LAMB2 SERPINE2 DACH1 CEBPD CASP1 EDN1 ELF3 HACD1 NUP210 IL20RB PLEKHO1 CTNNA1 RIPOR2 F11R TNFAIP8 SEMA3C PKP2 ME1 PRKCH SRXN1 BDNF PTPN12 TM4SF1 ATAD5 MMP14 KRT23 MYO1C PLOD2 FARP1 ANKRD1

Column: 41598_2025_23435_MOESM9_ESM.xlsx-GDSC_PDX_TCGA_EGFR_EMC_Cet_S2-Gene_Symbol; 41598_2025_23435_MOESM9_ESM.xlsx-GDSC_PDX_TCGA_EGFR_EMC_Cet_S4-Gene_Symbol
Genes (708): ALDH1A1 ADM HACD1 DSC2 RNF182 CST3 EXT1 PVRIG PYCARD RAB20 CADM1 TPBG ITGA6 LGMN C19orf33 MYO1C IRF6 SIX4 NFIB ZNF107 PYGB COL8A1 APP KRTCAP3 PATJ ACTN1 KDF1 WIPF1 GEM GPX8 DSG3 ZCCHC7 TIMP2 RAB34 ADA FNDC3B KLC3 CD72 GPRC5C CCDC28B ALDH3A2 ASPHD1 DEF6 KRT17 FERMT1 TUBB2A IFIT1 MBOAT2 TOM1L1 FAT1 KRT7 MYO6 COL6A3 PLAT WNT10A EPPK1 YAP1 TNNT1 CAP2 BCAR3 GALNT11 GIPC1 MAP1B COL7A1 MISP TNFRSF21 CXCL2 RBM47 AKR1C2 SAMSN1 ALDH3A1 GRB7 DDX60 TP63 MMP14 ANXA4 SERPINB1 FOSL1 KRT18 CTNNA1 COCH ATF5 LSR EMP1 LRRC1 PI3 CRABP2 PROSER2 RIPOR2 ARHGAP29 FZD7 PTPRK DHRS3 AJUBA LTBR SOWAHC CHI3L2 TAF4B EAF2 COL4A2 MIMS2 SACK1H DAB2 NIBAN2 MAP7 STEAP1 RIMS3 SORL1 KRT14 QSOX1 PLPP3 AFAP1 THAP10 ASAP2 PLEK2 FBXO27 TWIST1 LAD1 PAPSS2 SEMA4A SCARB2 DOCK2 ACSL5 PAG1 ITGB5 TRIP6 GRAMD2B RFTN1 SDC2 ZNF165 LRP11 KRT13 CHGA C3 FAM117A IGF2BP2 SLC43A1 MPZL2 MMP10 LACTB2 CDCP1 ANK3 NECTIN3 DCK ARHGEF10 ITGA2 LYPD3 TFPI GPX2 HLA-DMB FAM114A1 STARD10 CD3D NRN1 SPRR1B HOOK1 C1orf198 TBC1D2 MEF2C DUSP5 PRXL2A GDF15 VIM HTRA1 UPP1 SERPINB6 COL17A1 LY75 ITPRIPL2 KRT6A MECOM PPARG LDAF1 DCBLD2 MOCOS FSTL1 ANXA1 ATP9A PMEPA1 TJP2 TANC1 KLK5 NUPR1 LEF1 ITGB1 PSTPIP2 CAPG ADAM9 AKNA ICAM2 EVI2B PALLD TUBA4A SVIL CBFA2T3 PRKCH FOXQ1 FNBP1 TJP1 FYB1 SERPINE2 SCEL LY6K VEGFC CLDN7 ARHGAP45 HPCAL1 GALNT3 CLEC2D MYO1B CXCL16 EPHA2 NHSL3 HMGB1 PLCL2 CORO2A TINAGL1 HVCN1 EFNA1 GAS6 LAMB2 ADGRA3 NMU RFXAP CD109 FERMT3 EDN1 NRROS PRKD1 SELL ZNF100 ST14 LAMB3 YES1 RNF130 SSH3 CD9 TMEM40 GPRC5A SH3PXD2B TIFA TMEM51 RASEF SHTN1 ENC1 TBC1D10C TGFBI FERMT2 AHNAK IRX2 ST6GALNAC2 RAI14 LGALS3 ST6GAL1 DDR1 CTTN PYGL QPRT CXCR4 CORO1A S100A7 MAP4K1 ZNF750 INPP1 TEX19 SLA LAMA3 BDNF SNX24 TMEM131L RRAGD ABLIM1 TANC2 CNTRL TEAD4 TMEM45A SFN RAB31 SULF2 KRT6B WWTR1 SERPINF1 LATS2 ZNF22 DACH1 DHX32 GBP6 NR2F2 PDGFC BHLHE40 EGR1 COL1A2 CALB1 STC2 RUBCNL SYTL2 FRMD6 OPTN CKB HLA-DPB1 LIMA1 CD48 APBB1IP PMP22 DSG2 GATA6 NT5E SNX9 BAG3 WWC1 SSBP2 FCGRT NAV2 FLI1 ANXA3 MSANTD3 SCG2 KLF5 SLC67A1 SERPINB2 CYFIP2 IL20RB CD53 RAB25 PLAU P2RY2 IFTAP KRT5 ITGB6 GOLM1 FLNC PLOD1 MMP7 GSN DNAJC12 MICAL1 TMBIM1 CDC42BPB LMNA NPDC1 PRSS8 IFI16 ESRP2 AK4 TNFRSF12A GULP1 PLIN2 ZBTB38 MXRA7 PTPRM FOS DKK1 ENAH MND1 EPS8 POPDC3 INSM1 CCND1 GPNMB PRKCB THBS1 CASP4 RAB32 GNPDA1 SOX9 ACAP1 RND3 MLPH ME1 FKBP10 SYK CBR3 PCDH9 CNKSR3 DSP AKAP12 ARRDC1 LDLRAD4 SPRY2 XDH PIK3AP1 EFEMP1 STAMBPL1 FAP PTK2 CTSA SQOR FOXF2 DOCK10 INHBB LUM LYPD6B CALD1 CDH1 TNC CNN3 PXDC1 KLF4 MYOF KRT81 LAPTM5 TAF5 GRB10 MTCL1 CAPN2 BATF TLCD1 CD276 SHROOM3 KHDRBS3 RUNX3 LARP6 PLEKHA1 KRT15 VSNL1 CD59 MGAT4B PTPN22 P3H4 TUBB6 WLS HSPA2 RAB13 E2F2 ATP8B1 MARVELD3 TPM1 FYN DTX1 PLK2 KRT8 GYPC FGD6 LCK PDE7A BACE2 SACS RASAL3 CHN1 FOXA1 TCF4 ERP27 P4HA2 KRT80 PIK3CG HCLS1 TFAP2C ANO1 DUSP2 PHLDA1 LAT2 PDLIM1 ABCC3 CRYBG2 GBP3 OSBPL1A SH2D3C COL18A1 COL4A1 KLK8 CTHRC1 TGFBR3 GNAI1 EPB41L4A SPATS2L CSK CCN2 EPCAM ASS1 POGLUT3 PRSS16 RAB17 TRAF3IP3 PRSS23 AHNAK2 ANXA6 PTPRC RAB11FIP5 SRXN1 IRAG2 CHMP4C JUN JAG2 PTPN6 S100A16 MITF ITGA4 RGS20 C1S GTF2IRD1 EGFR CD22 SPINT2 PTGFRN CXCL1 ASPH JAG1 PTPN12 SERINC2 MYB CCDC80 TNFAIP8 DUSP4 RNASE4 C1R TRIM22 TMC4 ANKRD1 SDC4 DUSP6 FBXO32 EVA1A LLGL2 RHPN2 DSC3 CTSV SPINT1 CRY1 ELF1 MICALL2 ARHGDIB CDH2 CRAT CEBPD ALDH5A1 PLBD1 RHOV EPS8L2 PNMA8A RBM38 FHL2 ERRFI1 ITGAL AKR1C1 SNX7 AXL SH2D4A NCKAP1 LAMB1 FN1 SLAIN1 BLVRA PAM CD74 LOXL1 MATN2 GRHL1 LPXN NUP210 RIN2 GLCCI1 CPE S100A10 OAT NQO1 NFKBIZ PLAAT4 SEMA3C GNG12 TUSC3 CKAP4 RAB38 KRT4 SERTAD4 CCN1 C1orf116 PKP1 SGK1 RCSD1 FUCA2 MYO1G KCTD1 PHLDB2 CD44 PLS1 LAMA5 FOXC1 CD27 TRIM47 SYTL1 TSPAN8 TRIB2 PTPRF FGFR3 ATP1B1 TSPAN5 DMKN S100A14 PIMREG RGS16 F11R DLK2 N4BP2L1 SH2D3A PPP1R13L CEMIP2 DUSP1 MGST1 BMP4 NTN4 DENND2D IRF8 BAMBI CTSS TLE1 ZNF92 PPP1R26 DNAJA4 CFAP251 USP43 CELF2 EMB SEMA3A LOX PKP2 MARCKS ELF3 MAPK13 PLSCR1 TNFRSF11B GALNT18 RHBDL2 SERPINE1 ID1 RHOBTB3 TESC MUC20 SACK1B RRAS MYLK LGALS3BP ZEB1 SNAI2 ALDH1A3 AMIGO2 LITAF TGIF1 RABGAP1L AVPI1 KRT19 SOCS6 CASP1 DPYSL3 GCSAM SUSD3 PLOD2 HOXB2 SERPINH1 ADORA2B CDS1 LAMC2 VAV1 SGCE LAMC1 CEP15 CDH3 PLCG2 PAWR TM4SF1 AHR TSPAN13 ZFP82 NIBAN3 FCRLA SDC1 GAS2L3 CA2 PRKAG2 IL1B BTG2 LCP1 BNC1 ATAD5 FZD6 DLC1 TACSTD2 FOXE1 NECTIN2 ARHGEF5 FARP1 PLEKHO1 CYP24A1 CTDSPL EHF LIMCH1 TGFB1I1 TSPAN4 ZNF462 FAT2 KRT23 S100A2 FXYD3 GNA11 F3 TRIM2 RASSF2 MET RAG1 UACA RHOD ITGB2 ARHGAP30 HES6 JUP SLC44A3 BAIAP2L1 CTBP2 CLDN4
